Paper: PMC9873981 (part 12 of 20)
Gene lists read by software from the paper's tables and supplementary files (Rummagene). Names were converted to human gene symbols, whatever the organism studied; row order is not kept.

Column: mmc4.xlsx-BrM_Val5-Hugo_Symbol
Genes (2387): A2M, AADAT, AARD, ABCA10, ABCA13, ABCA4, ABCA5, ABCA6, ABCB1, ABCB4, ABCC1, ABCC5, ABHD12B, ABHD15, ABHD6, ABI2, ABI3BP, ABL1, ACAA2, ACAD10, ACAD9, ACAP2, ACAP3, ACBD5, ACKR1, ACO1, ACOT12, ACOT13, ACOT9, ACSF2, ACSM2A, ACSM3, ACSM5, ADAD1, ADAM19, ADAM22, ADAM28, ADAM7, ADAMTS13, ADAMTS20, ADAMTS5, ADAMTS7, ADAMTSL1, ADAMTSL2, ADAMTSL3, ADAMTSL5, ADCK5, ADCY10, ADCY4, ADCY6, ADCY7, ADGRA1, ADGRA3, ADGRB1, ADGRB2, ADGRD1, ADGRF5, ADGRG3, ADGRG7, ADGRL3, ADGRV1, ADH5, ADHFE1, ADORA2B, ADPRHL1, ADTRP, AEBP2, AFAP1L1, AFP, AGAP6, AGMO, AGO3, AGPAT4, AGRN, AGXT2, AHNAK2, AIF1L, AIFM2, AIFM3, AK2, AK3, AK5, AK9, AKAP1, AKAP11, AKAP13, AKAP6, ALDH1L1, ALDH3B2, ALDH7A1, ALKBH5, ALOX5, ALS2, AMHR2, AMOTL1, AMPH, ANAPC4, ANAPC7, ANGPT4, ANGPTL5, ANKH, ANKLE2, ANKMY1, ANKRA2, ANKRD13B, ANKRD26, ANKRD30B, ANKRD31, ANKRD36, ANKRD46, ANKRD52, ANKS1B, ANLN, ANO1, ANO2, ANO7, ANTXR1, ANXA11, ANXA13, ANXA3, ANXA4, ANXA7, AOAH, AOC2, AP2A1, AP2A2, AP2S1, AP3B2, AP5Z1, APBA3, APC, APC2, APOBEC3B, APOBEC3G, APOD, APOL1, APP, AQP12A, AQP2, AQP6, ARAP3, ARFGAP2, ARFGEF1, ARHGAP10, ARHGAP17, ARHGAP20, ARHGAP23, ARHGAP25, ARHGAP26, ARHGAP28, ARHGAP40, ARHGAP42, ARHGEF10L, ARHGEF17, ARHGEF28, ARHGEF3, ARHGEF37, ARHGEF7, ARID1B, ARID5A, ARL6IP6, ARMC1, ARMC8, ARRDC2, ARVCF, ASAP3, ASB10, ASB5, ASCC3, ASGR1, ASRGL1, ATAD3A, ATAD3B, ATAD3C, ATM, ATP10A, ATP11A, ATP12A, ATP13A2, ATP13A3, ATP2B4, ATP5MJ, ATP5PB, ATP6V0D1, ATP6V1C2, ATP6V1G3, ATP7A, ATP8A2, ATP8B1, ATP8B3, ATP8B4, ATRNL1, ATXN2, AUNIP, AURKAIP1, AUTS2, AXDND1, B3GALNT1, B3GNT8, B4GALT1, BAG4, BAG6, BAIAP2, BAIAP2L1, BAIAP2L2, BAIAP3, BAP1, BARD1, BCL2L13, BCL6, BCL9, BDNF, BEAN1, BIRC6, BIVM, BLNK, BLTP1, BMP1, BMP7, BMP8B, BMPR2, BOC, BPIFB2, BPIFB4, BPIFB6, BRAT1, BRCA1, BRCA2, BRINP1, BRINP3, BRK1, BRWD1, BSG, BTD, BTF3, BTNL9, BUB1B, BUD13, C11orf97, C12orf57, C16orf46, C18orf63, C1QBP, C1R, C1orf216, C1orf50, C22orf42, C3, C5orf47, C6orf120, C6orf136, C8B, C8orf34, C9orf43, C9orf50, C9orf57, CA5A, CA5B, CACHD1, CACNA1B, CACNA1D, CACNA2D1, CACNA2D2, CADM2, CAGE1, CALCB, CAMK1D, CAND2, CAPG, CAPN11, CAPN12, CAPN2, CAPRIN2, CAPZA1, CARF, CARMIL3, CASC3, CASP6, CASP8, CASP8AP2, CATSPER2, CATSPERE, CATSPERT, CBFA2T3, CBLC, CBX2, CBX6, CBX8, CBY2, CC2D2A, CC2D2B, CCDC144A, CCDC15, CCDC175, CCDC178, CCDC18, CCDC188, CCDC27, CCDC40, CCDC69, CCDC80, CCDC88C, CCDC90B, CCKAR, CCL8, CCM2, CCNL2, CCNT2, CCPG1, CCR5, CCSER1, CCT3, CCT6B, CCT7, CD163L1, CD1B, CD1C, CD36, CD8A, CD8B2, CDC16, CDC42BPB, CDC42EP1, CDCA8, CDH13, CDH2, CDH26, CDH9, CDHR3, CDK11B, CDK6, CDKAL1, CDSN, CEACAM16, CEACAM20, CEBPG, CECR2, CELA1, CELA2A, CELA3A, CELSR2, CEMIP2, CENPE, CENPM, CENPS, CENPX, CEP128, CEP131, CEP164, CEP170, CEP170B, CEP20, CEP295, CEP85, CER1, CERS3, CES5A, CFAP206, CFAP221, CFAP251, CFAP46, CFAP47, CFAP52, CFI, CGRRF1, CHAF1A, CHAF1B, CHD7, CHEK2, CHI3L1, CHID1, CHIT1, CHPT1, CHRNA6, CHSY1, CHTF18, CIITA, CIMIP2A, CIROZ, CIZ1, CLASP2, CLCC1, CLCN1, CLDN16, CLDND1, CLEC17A, CLEC18B, CLEC18C, CLEC5A, CLEC6A, CLIC4, CLN3, CLPSL2, CLPTM1L, CLSPN, CLSTN1, CLSTN3, CLTC, CLTCL1, CLTRN, CMTM2, CMYA5, CNDP1, CNGB1, CNKSR2, CNNM1, CNNM4, CNOT10, CNR2, CNTN5, CNTN6, COBL, COBLL1, COG2, COL11A1, COL13A1, COL15A1, COL18A1, COL22A1, COL27A1, COL28A1, COL3A1, COL4A1, COL4A2, COL4A6, COL5A1, COL6A5, COL7A1, COL8A2, COL9A2, COLGALT1, COMMD4, COMP, COPA, COPG1, COPG2, COPS9, CORO2A, CORO6, CP, CPB1, CPD, CPLANE1, CPNE2, CPNE4, CPNE5, CPSF3, CPT1B, CR1, CR2, CRACD, CRACR2B, CRAMP1, CREB3L3, CREB3L4, CRELD1, CRIPT, CRISP1, CRISP2, CRISPLD2, CRLF2, CRMP1, CROCC, CRTAC1, CRTC2, CRYBG3, CSAG1, CSF1R, CSF2RB, CSMD1, CSMD2, CSMD3, CSNK1D, CSNK2A1, CSNK2A2, CTDSP1, CTH, CTNNA1, CTNNA2, CTNS, CTU2, CUBN, CUEDC1, CXCL14, CXCR5, CYBB, CYP11B1, CYP1A1, CYP20A1, CYP26C1, CYP2A13, CYP2A6, CYP2A7, CYP2E1, CYP2S1, CYP3A43, CYP3A5, CYP3A7, CYP4B1, CYP4F3, CYP4Z1, CYSLTR2, DAB1, DACT2, DACT3, DAW1, DBN1, DCAF10, DCAF12L1, DCAF13, DCAF4, DCBLD1, DCDC1, DCK, DCLK2, DCST1, DCTN1, DCTN5, DDIT4, DDOST, DDTL, DDX39B, DEFB114, DEFB119, DEFB123, DEFB132, DENND2D, DENND4B, DENND6B, DEPDC5, DFFB, DGAT2L6, DGCR8, DGKA, DGKB, DGKI, DGUOK, DHFR, DHRS1, DHRS2, DHX57, DIAPH1, DIP2B, DLC1, DLG1, DLG2, DLGAP2, DMAC2, DMPK, DMRT2, DMRTB1, DNA2, DNAAF11, DNAH10, DNAH11, DNAH14, DNAH17, DNAH2, DNAH5, DNAI2, DNMT1, DOCK2, DOCK4, DOCK6, DOCK7, DOK7, DPH6, DPP9, DPY19L1, DPYD, DPYSL4, DR1, DRAM1, DRC1, DRC11, DRC3, DRC8, DRG1, DRGX, DRP2, DSC1, DSC2, DSG1, DSG3, DSP, DTHD1, DTWD1, DTX3, DUOX2, DUSP15, DUSP29, DUSP9, DVL1, DVL3, DYM, DYNC1H1, DYNC2I2, DYSF, E2F8, EARS2, EBF2, EBF3, EBNA1BP2, ECI1, ECM1, ECPAS, EDEM1, EDN3, EED, EEF1A1, EEF1D, EEF1G, EFCAB8, EFCC1, EFHC1, EFL1, EFTUD2, EGFL7, EGFR, EHHADH, EIF3L, EIF4E1B, EIF4EBP2, EIF4G1, EIF5A2, ELAPOR1, ELAVL2, ELL2, ELMOD3, ELOA2, ELP1, ELP2, EMC1, EMC3, EMILIN1, EML4, EML5, EML6, ENOSF1, ENPEP, ENPP2, ENPP6, ENPP7, ENTHD1, ENTPD8, EPB41L3, EPB41L4B, EPB41L5, EPHA4, EPHA7, EPHA8, EPHB1, EPN1, EPO, EPS8L1, ERAL1, ERAP1, ERBB2, ERBB3, ERICH3, ERICH6B, ERMARD, ERN2, ESX1, ETHE1, ETV7, EVC2, EVX1, EXD3, EXO1, EXOC3, EXOC3L1, EXOC5, EXOC6, EXOSC4, EXT1, EYA1, EYS, FABP5, FADS6, FAHD2B, FAM110B, FAM114A2, FAM131C, FAM161B, FAM181B, FAM184A, FAM186B, FAM194C, FAM209A, FAM209B, FAM234B, FAM3B, FAM78B, FAP, FARP2, FAT1, FAT2, FBH1, FBL, FBLN1, FBN1, FBN2, FBN3, FBXL16, FBXL17, FBXL18, FBXO45, FBXO8, FBXW10, FBXW10B, FBXW5, FCN3, FCRL3, FCRL4, FDFT1, FEZ2, FHIP2B, FHOD3, FIRRM, FKBP10, FKRP, FKTN, FLAD1, FLOT1, FLT4, FLYWCH1, FMNL2, FMNL3, FN3K, FNDC9, FNTA, FNTB, FOXF1, FOXF2, FOXJ1, FOXK1, FOXL1, FOXL2, FOXN4, FRAS1, FREM3, FRG2C, FRMD4A, FRMD4B, FRMD7, FRMD8, FRMPD4, FRRS1L, FSHR, FUOM, FXR1, FXR2, FYCO1, G3BP2, GAB4, GABBR1, GABRA4, GABRD, GABRP, GAGE1, GAK, GALC, GALNT16, GALNT18, GALNT2, GALNT9, GANC, GART, GATA6, GCAT, GCNA, GCSAM, GDAP2, GDF3, GDF7, GDI2, GDPD2, GEMIN4, GEMIN5, GFAP, GFPT1, GFRA2, GFRAL, GGA1, GGTLC1, GIGYF2, GINS4, GJD4, GK5, GKN1, GLDC, GLI3, GLMP, GLYCTK, GMIP, GML, GMPPB, GNA13, GNAT3, GNG11, GNG13, GNL1, GOLGA3, GOLGA6A, GOLGA7, GOLGA7B, GOLGA8M, GOLGA8R, GPA33, GPAM, GPC1, GPD1L, GPHN, GPLD1, GPR141, GPR142, GPR155, GPR15LG, GPR162, GPR171, GPR25, GPR35, GPR55, GPR6, GPR62, GPR78, GPRC5B, GPRC5D, GPT2, GRAMD1B, GRAMD1C, GRB14, GREB1, GRIA2, GRIK1, GRIN1, GRM7, GRP, GRWD1, GRXCR1, GRXCR2, GSAP, GSDMB, GSDMC, GSTT2, GTF3C1, GTF3C2, GTPBP10, GTPBP3, GUCD1, GUCY2C, H2AC14, HAGH, HAGHL, HCAR1, HDAC10, HDAC5, HDAC9, HDGFL2, HDLBP, HEATR5A, HECTD4, HEG1, HELB, HELZ, HERC1, HGSNAT, HHATL, HIBCH, HIF3A, HIP1, HK2, HKDC1, HLA-B, HLA-F, HLCS, HMCN1, HMCN2, HMG20A, HMGA2, HMGN1, HNRNPL, HNRNPLL, HNRNPM, HOOK3, HOXA13, HOXB3, HPS1, HPS3, HRH3, HRNR, HSCB, HSD11B1, HSD3B7, HSF1, HSP90AA1, HSP90AB1, HSPA12A, HSPA8, HSPG2, HTATIP2, HTR3D, HTR4, HYAL1, HYAL2, HYDIN, ICOS, IDH1, IDUA, IFITM2, IFNAR2, IFRD1, IFT172, IGF2BP1, IGF2BP2, IGF2BP3, IGFBP5, IGFL1, IGHMBP2, IGSF10, IGSF11, IGSF21, IGSF3, IKBKB, IKZF3, IL15RA, IL17RC, IL17RE, IL18, IL18RAP, IL1RAPL2, IL21R, IL23R, IL36G, IL3RA, IL4R, IL6ST, ILDR2, ILKAP, IMMP2L, INA, INO80D, INPP5J, INTS1, INTS11, INTS9, IPO5, IQCH, IQGAP2, IQSEC1, IRAG2, IRAK2, IRF2BP2, IRX6, IST1, ISX, ITGB4, ITGB5, ITIH2, ITK, ITPR2, ITPR3, ITPRID2, IVL, IZUMO2, JADE2, JADE3, JAG1, JAK2, JAKMIP1, JAKMIP2, JMJD8, JPH2, JPH3, JPT1, KALRN, KANK1, KANK2, KANK4, KANSL1, KATNAL1, KBTBD11, KCNB2, KCNC1, KCND3, KCNH1, KCNH3, KCNH5, KCNH8, KCNJ1, KCNMA1, KCNN2, KCNN4, KCNQ3, KCNT2, KDM2A, KDM4B, KHDRBS2, KIAA0825, KIAA1217, KIAA1549, KIDINS220, KIF13B, KIF15, KIF16B, KIF19, KIF1A, KIF26A, KIF6, KIF7, KIFBP, KIFC1, KIFC3, KIN, KIR2DL3, KIR3DL2, KLF2, KLF3, KLF5, KLHDC1, KLHL12, KLHL17, KLHL18, KLHL22, KLHL38, KLHL6, KLK12, KLK15, KLK2, KLK3, KMT2C, KMT2D, KNTC1, KPNA1, KPNA2, KRT13, KRT3, KRT39, KRT72, KRT74, KRTAP1-3, KRTAP1-4, KRTAP1-5, KRTAP10-7, KRTAP12-2, KRTAP4-11, KRTAP4-12, KRTAP4-16, KRTAP4-6, KRTAP4-8, KRTAP5-10, KSR2, KTN1, LAD1, LAMA1, LAMA3, LAMA5, LAMB1, LAMC3, LANCL1, LARS2, LATS1, LCK, LCOR, LCORL, LDLR, LDLRAP1, LFNG, LGALS4, LGMN, LGR5, LGR6, LHX1, LIG1, LIME1, LIMK2, LIN7C, LIPF, LIPI, LIPK, LIPM, LMAN1, LMAN2, LMF1, LMO7, LMTK3, LONP1, LOXHD1, LOXL3, LPA, LPCAT3, LPP, LRBA, LRCOL1, LRP1, LRP1B, LRP4, LRRC17, LRRC3, LRRC39, LRRC74B, LRRC8E, LRRCC1, LRRIQ1, LRRK2, LRSAM1, LTBP4, LVRN, LY6L, LY75, LYRM2, LYSET, LZTR1, MACROD1, MACROH2A2, MAEA, MAGEA1, MAGEL2, MAK, MAMDC4, MAML3, MAN2C1, MAOA, MAP2K3, MAP3K1, MAP3K20, MAP3K21, MAP3K4, MAP3K7, MAP4K4, MAP4K5, MAP7D1, MAPK12, MAPK1IP1L, MAPT, MARCHF2, MARCO, MARF1, MARK3, MASP2, MAST2, MAT2A, MBOAT2, MBTPS1, MCC, MCCC2, MCF2, MCHR1, MCHR2, MCL1, MCM3, MCM3AP, MCM5, MCM8, MCM9, MCMBP, MCUR1, MDC1, MDFI, MDN1, ME2, MED12, MED12L, MED13, MED13L, MED20, MED25, MED6, MEF2C, MEGF11, MEGF6, MEIS1, MERTK, MET, METAP2, METRNL, METTL27, MFGE8, MFNG, MFRP, MGAM, MGAM2, MGAT5B, MGLL, MICALL1, MICOS13, MICU3, MIEF2, MINK1, MLIP, MLKL, MLLT10, MMEL1, MMP15, MMP27, MMP8, MMRN1, MN1, MNDA, MOGS, MOK, MORC3, MORN5, MOV10L1, MPC1, MPO, MPP1, MPP2, MRE11, MRGPRD, MRM2, MROH1, MROH2A, MROH2B, MROH5, MRPL33, MRPL42, MRPS2, MRS2, MRTFA, MRTFB, MS4A1, MSANTD2, MSC, MSH2, MSH3, MT-CO1, MT1HL1, MTCH1, MTCH2, MTFR1, MTG1, MTG2, MTHFD1, MTHFD1L, MTMR12, MTMR9, MTPAP, MTSS2, MTUS1, MTUS2, MTX2, MUC12, MUC16, MUC19, MUC3A, MUC4, MUC5AC, MVB12A, MXRA8, MYADM, MYBL1, MYBPC1, MYBPC2, MYBPH, MYBPHL, MYCN, MYD88, MYH13, MYH14, MYH15, MYH2, MYH4, MYH7, MYH7B, MYH9, MYO15A, MYO15B, MYO16, MYO1A, MYO1C, MYO1F, MYO3A, MYO3B, MYO5A, MYO5B, MYO5C, MYO9A, MYOF, MYSM1, MYT1L, NAA60, NAALAD2, NAALADL1, NAALADL2, NAGA, NALCN, NAP1L1, NAPG, NAPSA, NARF, NAT9, NAV1, NAXD, NBEA, NBEAL1, NBL1, NBPF1, NBPF10, NBPF11, NBPF12, NBPF14, NBPF15, NBPF20, NBPF26, NBPF8, NBPF9, NCAM1, NCAM2, NCKAP1L, NCKAP5L, NCOR1, NDFIP1, NDP, NDRG1, NDUFA13, NDUFA3, NDUFB3, NDUFS1, NEB, NEBL, NEDD4L, NEFM, NEIL1, NEK10, NEK2, NEK7, NELL2, NEMP2, NEU2, NEU4, NF1, NFATC3, NFATC4, NFE2L1, NFYA, NHERF2, NHLRC3, NIBAN2, NIF3L1, NIN, NIPSNAP1, NISCH, NKAIN3, NKAIN4, NKAP, NKX2-5, NLGN1, NLN, NLRP11, NLRP4, NLRP5, NLRP8, NLRX1, NME8, NME9, NMUR1, NOC2L, NOC4L, NOL3, NOP10, NOTCH4, NOX3, NOX5, NPC1, NPFFR1, NPHP4, NPIPB11, NPIPB15, NPPC, NQO1, NR1H4, NRAP, NRG1, NRG2, NRM, NRSN1, NSMCE4A, NSUN4, NT5C3A, NTN5, NTPCR, NUDCD1, NUDT17, NUDT19, NUFIP1, NUGGC, NUP133, NUP214, NUP42, NUP62CL, NUTM1, NUTM2G, NVL, NXF1, NXPE1, OAS3, OBI1, OBSCN, OCA2, ODAD2, ODF2, OGFR, OGFRL1, OLA1, OLFM4, OLFML2A, OPA1, OPN4, OR10D3, OR10H3, OR10H4, OR11H7, OR14A2, OR2M2, OR2T34, OR4C6, OR4N2, OR4P4, OR51D1, OR5AK2, OR5B3, OR5H6, OR6B3, OR6C75, ORAI2, ORM1, ORM2, OSBPL10, OSBPL11, OTOF, OTOG, OTUD6B, OTUD7A, P2RX6, P3H1, PABIR3, PACSIN3, PAIP1, PAK2, PAK4, PALLD, PAM16, PANK4, PAPOLA, PAPPA2, PAQR3, PARD3, PARD3B, PARG, PARN, PARP12, PARP14, PARP2, PARP4, PARP6, PARVB, PASK, PATJ, PATL1, PAX5, PBX1, PCCA, PCDH11X, PCDH15, PCDHA1, PCDHGA1, PCDHGA7, PCDHGA8, PCDHGC3, PCIF1, PCK1, PCLAF, PCLO, PCNT, PCNX2, PCSK4, PCSK5, PCSK7, PCTP, PDE5A, PDE6D, PDE6H, PDE7A, PDE8B, PDGFA, PDHB, PDPR, PDSS1, PDXDC1, PDZRN3, PEAK1, PEAR1, PEDS1-UBE2V1, PEF1, PEX1, PEX11A, PEX6, PFDN6, PFKFB1, PFKFB3, PFKFB4, PFKM, PGA5, PGBD5, PGM1, PGPEP1, PHF14, PHF21A, PHF21B, PHF8, PHKB, PHLDB1, PHLPP1, PHRF1, PI16, PI3, PI4KA, PIAS1, PIEZO1, PIEZO2, PIGL, PIGS, PIK3C3, PIK3CA, PIK3R2, PIKFYVE, PINX1, PIP4K2C, PIP4P1, PIP5K1C, PISD, PITPNM1, PIWIL2, PKD1, PKD1L1, PKD1L3, PKHD1, PKIA, PKM, PKP1, PLA2G2A, PLA2R1, PLAUR, PLB1, PLCD1, PLCE1, PLCG2, PLD3, PLD5, PLEC, PLEK, PLEKHB1, PLEKHG4, PLEKHH1, PLIN3, PLSCR2, PLVAP, PLXNA2, PLXNA3, PLXNA4, PLXNB2, PNCK, PNKP, PNMA6A, PNPLA7, POC1B, POGZ, POLB, POLE, POLQ, POLR1C, POLR2D, POLR2E, POM121, POPDC1, POTEA, POTEE, POU4F2, PPDPFL, PPFIA1, PPFIA4, PPL, PPM1H, PPME1, PPP1R1C, PPP1R26, PPP1R36, PPP1R3G, PPP1R7, PPP2R3A, PPP2R3B, PPP2R3C, PPP4R1, PPP4R2, PPP6R2, PPRC1, PRAMEF11, PRAMEF14, PRAMEF17, PRAMEF18, PRAMEF4, PRCD, PRDM15, PREB, PRKAG1, PRKAG2, PRKAG3, PRKCB, PRKCSH, PRKDC, PROB1, PROC, PROM1, PROSER1, PROSER3, PRP4K, PRPF40B, PRPF6, PRR14L, PRR35, PRRC2B, PRSS16, PRSS23, PRSS33, PRSS36, PRSS56, PRUNE2, PRX, PSD, PSEN1, PSEN2, PSG1, PSG3, PSG6, PSMC2, PSMD7, PSME1, PSMG4, PSTK, PTAR1, PTBP1, PTEN, PTGES3, PTGFR, PTGIR, PTOV1, PTPN13, PTPN18, PTPRB, PTPRH, PTPRQ, PTPRZ1, PTRH1, PUDP, PUS1, PUS7L, PUSL1, PVR, PYGO1, PZP, RAB11FIP3, RAB21, RAB22A, RAB25, RAB2B, RAB34, RAB3GAP2, RAB40B, RAB5C, RAB7A, RABGGTA, RAC3, RAD17, RAD54B, RADIL, RAG2, RANBP1, RANBP2, RANBP3L, RAPSN, RASAL2, RASAL3, RASGRF2, RASSF4, RAX, RBM19, RBM33, RBM39, RBPJ, RBX1, RC3H2, RCC1, RCVRN, RD3L, RECK, RECQL5, REG1A, RELN, RERE, REST, RETSAT, REV1, REXO1, RFPL3, RFPL4A, RFPL4AL1, RFX8, RFXAP, RGMA, RGPD3, RGPD4, RGR, RGS19, RGS9, RHOT1, RIN2, RING1, RINL, RIOK2, RIOX2, RIPK1, RIPOR1, RIPPLY2, RMDN2, RMND1, RNASEH1, RNF126, RNF152, RNF167, RNF180, RNF185, RNF213, RNF216, RNF220, RNF39, RNF43, RO60, ROBO2, ROBO3, RORA, RORB, RP1, RP1L1, RPA1, RPE65, RPEL1, RPGRIP1L, RPH3A, RPL10, RPL17-C18orf32, RPL3, RPL31, RPLP0, RPS6KA6, RPS8, RPTN, RPTOR, RPUSD1, RRN3, RRP1, RRP12, RRS1, RTKN, RTL1, RTN3, RTN4, RTP5, RTTN, RUFY1, RUFY2, RUNDC3B, RUNX3, RUVBL2, RYR1, RYR3, SACK1C, SACS, SALL2, SAMD14, SAMD9, SAMD9L, SAP30BP, SARDH, SAXO1, SAXO2, SBDS, SBF1, SBF2, SCAMP3, SCAND3, SCAPER, SCARB2, SCD, SCD5, SCGB1D1, SCIN, SCN10A, SCN4A, SCN5A, SCNN1D, SCO2, SCP2D1, SCYL2, SDHC, SDK1, SDK2, SEC14L1, SEC23A, SECTM1, SELE, SELENOT, SEMA3A, SEMA3C, SEMA5B, SENP7, SEPTIN7, SEPTIN9, SERINC3, SERPINA11, SERPIND1, SERPINH1, SETDB1, SETX, SF3B3, SFMBT2, SGK3, SGSM1, SH2D3C, SH2D4B, SH3BP1, SH3BP4, SH3TC1, SH3TC2, SHANK2, SHFL, SHOX, SHPK, SHROOM2, SI, SIDT2, SIN3B, SIPA1, SIPA1L1, SIPA1L2, SIPA1L3, SIVA1, SKA3, SKOR2, SLC11A1, SLC11A2, SLC12A6, SLC13A2, SLC13A3, SLC13A4, SLC13A5, SLC17A9, SLC18A1, SLC18A2, SLC18B1, SLC19A2, SLC1A4, SLC22A13, SLC22A7, SLC24A4, SLC25A36, SLC25A40, SLC25A43, SLC26A3, SLC26A4, SLC27A3, SLC28A1, SLC29A1, SLC29A3, SLC2A11, SLC2A5, SLC2A9, SLC30A6, SLC33A2, SLC35E2B, SLC35F4, SLC35G2, SLC38A10, SLC38A12, SLC38A8, SLC38A9, SLC39A10, SLC39A5, SLC39A6, SLC3A1, SLC43A2, SLC44A1, SLC45A4, SLC46A3, SLC47A2, SLC49A4, SLC4A1, SLC4A10, SLC4A7, SLC5A7, SLC5A8, SLC60A1, SLC66A2, SLC68A1, SLC6A17, SLC6A2, SLC6A7, SLC7A14, SLC7A4, SLC7A5, SLC9A5, SLC9C1, SLC9D1, SLCO1A2, SLCO1B3, SLITRK2, SLU7, SLURP1, SMARCA4, SMC4, SMCHD1, SMG1, SMG5, SMIM13, SMTNL2, SMU1, SMYD5, SNAPC4, SNCAIP, SND1, SNRK, SNTG1, SNX15, SNX29, SNX31, SNX5, SOAT1, SOAT2, SOBP, SOCS7, SORBS1, SOST, SOX10, SOX4, SP140, SPACA7, SPAG16, SPAM1, SPANXB1, SPATA1, SPATA31A3, SPATA31C1, SPATA31D1, SPATA31D3, SPATA31F1, SPATA31G1, SPECC1, SPEF2, SPEM1, SPINK5, SPMIP4, SPMIP7, SPNS1, SPON2, SPOPL, SPPL2A, SPRYD4, SPSB3, SPTAN1, SPTBN5, SPTLC2, SPX, SQSTM1, SRCAP, SRCIN1, SREK1, SREK1IP1, SRGAP1, SRP9, SRRM4, SSR1, SSR4, SSTR5, SSX5, ST14, ST6GAL2, ST6GALNAC2, ST6GALNAC6, ST8SIA3, ST8SIA5, STAC2, STAC3, STAMBP, STARD13, STARD9, STAT1, STAT4, STAT5A, STAT6, STEAP4, STIL, STK11IP, STK3, STK39, STON2, STRC, STRIP1, STRN, STRN4, STX5, STXBP1, SUCLG1, SULF1, SULF2, SULT1A2, SUMO1, SUMO3, SUPT20H, SVEP1, SYCE1, SYDE1, SYNE1, SYNE2, SYNE3, SYNGAP1, SYT16, SYT8, SYTL2, TAAR8, TACC1, TACC2, TACC3, TAF1B, TAF6L, TAF8, TAF9B, TAFA2, TAMALIN, TAOK1, TAOK2, TAS1R3, TASOR2, TASP1, TBC1D1, TBC1D16, TBC1D17, TBC1D19, TBC1D20, TBC1D21, TBC1D23, TBC1D2B, TBC1D3B, TBC1D4, TBC1D7, TBC1D8, TBCD, TBCE, TBK1, TBPL2, TBX22, TBX4, TBXT, TCEAL2, TCF3, TCHP, TCP11L2, TCTA, TCTN1, TDRD5, TDRD6, TDRD9, TEAD4, TECPR2, TEKT1, TEKT2, TEKT4, TELO2, TENM3, TENT5C, TEP1, TERF2IP, TESPA1, TEX11, TEX14, TEX55, TFAP2A, TFCP2L1, TFDP2, TGFBI, TGFBR3, TGIF2LX, THADA, THAP3, THBS2, THBS3, THBS4, THEM6, THOP1, THSD1, THSD7A, TIAM2, TIGAR, TIMM23B, TK2, TKFC, TLCD3A, TLK2, TLN1, TLN2, TMBIM6, TMCC3, TMEM117, TMEM120A, TMEM131L, TMEM132C, TMEM135, TMEM151A, TMEM161A, TMEM163, TMEM165, TMEM178B, TMEM184B, TMEM214, TMEM217, TMEM223, TMEM232, TMEM236, TMEM240, TMEM253, TMEM273, TMEM87A, TMPRSS11A, TMPRSS3, TMSB15B, TNC, TNFRSF8, TNIK, TNIP3, TNK2, TNNT2, TNNT3, TNPO3, TNRC18, TNS1, TNXB, TOMM22, TOP3A, TOP3B, TOPBP1, TOX3, TP53, TP53I13, TPGS2, TPI1, TPM1, TRAF3IP3, TRAF5, TRAK2, TRDN, TREML1, TRIM22, TRIM38, TRIM4, TRIM46, TRIM49, TRIM49B, TRIM51, TRIM65, TRIM66, TRIM71, TRIM77, TRIM9, TRIO, TRIOBP, TRIP11, TRMT2A, TRNAU1AP, TRPC1, TRPM2, TRPM3, TRPV1, TRPV4, TSC1, TSFM, TSNARE1, TSPAN4, TSPAN8, TSPOAP1, TTC27, TTC28, TTC3, TTC33, TTC6, TTC8, TTF2, TTLL11, TTLL12, TTN, TUBA3E, TUBA4A, TUBB, TUBG1, TUBGCP4, TULP3, TXNRD1, TYRO3, TYROBP, TYW1, UBA2, UBAC1, UBALD1, UBASH3A, UBE2A, UBE2J2, UBE2L3, UBE4A, UBN2, UBP1, UBR3, UBR4, UBR5, UBXN4, UBXN6, UCK1, UGGT1, UGGT2, UGT1A8, UGT2B10, UHRF1, ULK2, UMODL1, UNC13A, UNC13D, UNC79, UNC80, UNK, UPB1, UPF1, UPP1, UQCC1, UQCC4, UQCRH, URB1, UROC1, USF3, USH2A, USP11, USP13, USP17L15, USP17L2, USP17L30, USP17L4, USP18, USP24, USP25, USP32, USP34, USP38, USP5, USP9X, USPL1, UTP20, UVSSA, VAC14, VAMP3, VAV1, VGLL1, VGLL4, VIM, VN1R4, VNN2, VPS13A, VPS13D, VPS28, VPS37C, VPS39, VPS41, VSIG10L, VSTM1, VWA5B1, VWCE, WAPL, WASHC1, WDFY4, WDHD1, WDR17, WDR27, WDR43, WDR45B, WDR49, WDR59, WDR74, WDR90, WDR91, WFDC10A, WFDC10B, WIZ, WNK1, WNK2, WNT16, WNT2B, WNT3A, WTAP, WWP1, WWTR1, XAF1, XBP1, XCL1, XCL2, XDH, XIRP1, XK, XPOT, XRN2, XYLT1, XYLT2, YTHDC2, YTHDF2, ZAN, ZBTB40, ZBTB49, ZBTB7B, ZBTB8B, ZC3H12A, ZCCHC14, ZCCHC8, ZCWPW1, ZDHHC13, ZDHHC6, ZDHHC8, ZFAND6, ZFHX3, ZFP57, ZFP82, ZFYVE1, ZIM2, ZKSCAN7, ZNF106, ZNF107, ZNF112, ZNF143, ZNF155, ZNF16, ZNF185, ZNF208, ZNF233, ZNF25, ZNF280D, ZNF283, ZNF286A, ZNF287, ZNF292, ZNF296, ZNF30, ZNF300, ZNF316, ZNF335, ZNF430, ZNF446, ZNF461, ZNF467, ZNF502, ZNF510, ZNF529, ZNF550, ZNF551, ZNF646, ZNF655, ZNF670, ZNF672, ZNF680, ZNF695, ZNF704, ZNF707, ZNF714, ZNF728, ZNF74, ZNF782, ZNF783, ZNF804B, ZNF831, ZNF90, ZP4, ZPBP, ZRANB3, ZYX

Column: mmc4.xlsx-BrM_Val6-Hugo_Symbol
Genes (143): AADACL3, ABCF1, ACAN, ACAP2, ACHE, ACSBG1, ACSM5, ADAM8, ALDH1A3, ALG6, ANGPTL7, ANKS6, ANO7, ANO8, AP3B2, APC, ARHGEF28, ARHGEF9, ATP8A1, AXDND1, BCAP29, BICD2, BLOC1S3, BTN2A2, C21orf91, CAMLG, CARMIL1, CATSPER1, CDK12, CDK20, CDKN3, CERS5, CFAP45, COX18, CPAMD8, CPS1, CROCC2, CTCF, CYP51A1, DENND1A, DIO1, DNAJB14, EBF1, EEF2K, ELAPOR2, ENPP6, EPB41L4A, FAM3A, FCGBP, FGD3, FKBP4, FLNC, FOXP4, GABRR1, GANC, GLYCTK, GOLGA6L4, GUCY2C, HEATR1, IFNA8, IK, IL15RA, INTU, IRAK1, KCNH6, KCNIP2, KLF13, KMT5C, KPNA6, KPTN, LAMA1, LARP1B, LARS2, LMTK3, MAGEA3, MAPK8IP3, MCTP2, MEI4, MEIS3, MGAT5B, MPDZ, MPHOSPH9, MT-ND5, MTMR10, MYO10, NBR1, NLRP3, NOS1AP, NWD1, OR14I1, OR5B17, OR9G4, PCDHA4, PCDHA6, PGA4, PGA5, PHACTR4, PIGU, PLEC, PNRC1, POLR3E, POU5F1, PPP1R1B, PRDM14, PRDM4, PRKAG2, PRKCZ, PRKN, PSMA8, PSMD3, PSME4, PTCH1, RACGAP1, RBFOX1, RPGR, RPS6KA1, SIGLEC11, SIMC1, SLC9B1, SPEN, SSBP4, STARD3, TAF12, TBC1D30, TERT, TF, TGFBRAP1, TH, THRA, TM6SF2, TMEM45B, TOGARAM2, TP53, TSPOAP1, WDFY3, YY1AP1, ZFPM2, ZNF185, ZNF649, ZNF678, ZNF786, ZNF83, ZPBP2

Column: mmc4.xlsx-BrM_Val7-Hugo_Symbol
Genes (691): AADAC, AAMP, ABCA12, ABCA13, ABCA6, ACAN, ADAMTS12, ADAMTSL1, ADGRG7, AFDN, AFM, AGFG2, AHCYL1, AKAP9, ALAS1, ALDH16A1, ALDH1A3, ALDH1L1, ALDOA, ALOX5AP, ALPK1, AMER1, ANK2, ANKRD17, ANLN, ANO4, AP3S1, AP5Z1, APC, APLF, APOBEC3A, ARHGAP15, ARHGAP39, ARHGAP4, ARHGAP45, ARHGAP6, ARHGEF10, ARHGEF17, ARHGEF39, ARNT, ARPP21, ASB6, ATAT1, ATG13, ATP10A, ATP13A5, ATP1A1, ATP1A2, ATP1A4, ATP6V1H, ATP9A, BAX, BAZ2B, BBS2, BCKDHB, BIRC6, BPIFC, BRCA1, BRCA2, BRMS1, BUB1, C17orf78, C19orf25, C21orf58, C2orf78, C7, C8orf88, CACNA1H, CACNA2D1, CACNG4, CALB2, CALR3, CAMK1D, CAPN9, CARS1, CAST, CBX8, CCDC141, CCDC142, CCDC146, CCDC171, CCDC42, CCDC61, CCDC88A, CCDC97, CCNF, CCNJ, CD164, CD1B, CD2AP, CD3E, CD5, CDC5L, CDH22, CDH23, CDK5R1, CDON, CELSR3, CENPF, CEP120, CEP250, CEP72, CEP89, CERKL, CFAP47, CFAP65, CFAP77, CHMP7, CHRNA6, CIMAP1C, CIMAP3, CLCN1, CLEC1B, CLIP2, CLNK, CLPSL1, CNBD2, CNBP, CNTN4, COL14A1, COL5A3, COL7A1, COLEC11, COPB2, COX7A2, CPEB2, CPN2, CPNE9, CROCC, CRPPA, CRTC3, CRY1, CSK, CTAGE4, CXCR4, CYB5B, CYBB, CYP2A7, CYP3A5, CYP7B1, CYTH4, DAW1, DBF4, DBX1, DCBLD1, DCLK3, DCX, DDIT4, DDX46, DDX49, DDX50, DDX60, DENND1B, DENND5A, DENND6A, DGKZ, DHX16, DICER1, DIPK2A, DMGDH, DNAH10, DNAH14, DNAH3, DNAH6, DNAJC13, DNAJC19, DNAJC21, DNMBP, DOCK2, DOCK9, DOP1B, DPM1, DPP10, DPP3, DPP4, DPP6, DPYSL3, DRC1, DRC11, DST, DYNC2I1, E2F1, E4F1, ECEL1, ECHDC2, EDEM2, EFCAB8, EIF2B4, EIF4A2, EIF4A3, EIF5A, ELL, ELMOD3, ENPP3, ENTPD7, EP400, EPB41L3, EPC2, EPHA10, EPM2AIP1, EPSTI1, ERCC6L2, ESYT2, EXTL3, EYS, FA2H, FAAH2, FAM111B, FAM133B, FAP, FBH1, FBXO15, FCRL6, FER1L6, FES, FGF13, FGFR1, FIG4, FILIP1, FIRRM, FLG, FMO3, FMO5, FMR1, FN1, FOXC1, FOXRED2, FRY, GAB4, GABRA1, GABRR1, GAL3ST4, GALNS, GALNT1, GALNT14, GATA3, GBP3, GIMAP8, GLI2, GLRB, GLS, GPD1L, GPR146, GPS2, GRAMD4, GRB2, GRIN2D, GRIP2, GRK3, GRK4, GRM6, GSDMB, GTF3C1, GTPBP1, GTSE1, GYS2, H2AC21, H4C2, HADHB, HDGFL2, HEATR6, HECTD4, HEPH, HERC2, HERC6, HHLA1, HK2, HP, HTR2A, IBTK, IFNAR2, IFT38, IFT52, IGF2, IGFBP1, IGFN1, IGLL1, IGSF22, IKBIP, IKBKE, IL15, IL1R1, IL2RA, IL7, IMP4, ITGA4, ITGAX, ITPRID1, ITPRID2, ITSN1, JAM3, JMY, JOSD2, KAT14, KAT6A, KAT8, KCNK10, KCNK16, KCNQ5, KDM3B, KDM5A, KDR, KIAA1614, KIF21B, KIFBP, KIFC3, KIZ, KLC2, KLHL2, KNTC1, KRT16, KYNU, LAIR1, LAMA2, LCA5, LGI1, LIME1, LOX, LPA, LRG1, LRP1B, LRRC4, LRRC41, LRRC52, LTBP1, LURAP1L, LYN, LYST, LZTR1, MADCAM1, MAGEB18, MAN2A2, MAP4K5, MARK1, MAST3, MAT2A, MATK, MBIP, MCEE, MCHR1, MCM10, MCTP1, MDH2, MED12, MED16, MED23, MEMO1, MFNG, MGAM, MGAM2, MIA3, MINK1, MLPH, MOG, MORC3, MPHOSPH9, MR1, MROH2A, MROH2B, MT-CO1, MTCH2, MTCL2, MTCL3, MTMR10, MUC16, MYDGF, MYH13, MYH14, MYH2, MYH7B, MYO7A, MYO7B, MYOM1, NAALAD2, NABP1, NAT14, NBPF14, NCAM1, NCAN, NDOR1, NDUFAF4, NDUFAF5, NDUFAF7, NEURL4, NFASC, NGLY1, NID1, NIPBL, NIT2, NLRP14, NOP14, NPC1, NPHP1, NR2E1, NTN1, NUCKS1, NUDCD1, NYAP1, OBSCN, OBSL1, OCSTAMP, OPRL1, OR10K2, OR5AC2, OSBP2, OTUD7A, OTX2, PABIR3, PAPPA, PARD3B, PARP6, PARVA, PCARE, PCDH15, PCDHA1, PCDHGA6, PCK1, PDE8B, PDZD2, PEG3, PELI3, PER2, PEX11G, PFKFB4, PGM5, PHB1, PHLPP1, PI4KA, PIK3CA, PLA2G4E, PLAC9, PLCD1, PLCL1, PLEK, PLEKHA5, PLEKHF1, PLK2, PLS3, PLSCR5, PLVAP, PLXNA4, PMS1, PMVK, PNPLA8, POLA1, POLR1A, POLR2D, PPFIA4, PPIH, PPM1H, PPP1R3F, PPP2R3C, PPP3CC, PPP4C, PPP4R3A, PRELP, PREX1, PRF1, PRKG1, PRP4K, PRR23B, PRR33, PRRC2C, PSG5, PSMA2, PSMD1, PTGR1, PTGS2, PTPN12, PTPN13, PTPRC, PTPRK, R3HDM1, RAD54L, RADIL, RAF1, RALBP1, RALGAPA2, RALGPS1, RANGAP1, RASA1, RASGRF1, RGS12, RGS8, RIMKLB, RIMS2, RIOK1, RNASEH2C, RNF113A, RNF125, RNF150, RNF216, RNF39, RP2, RPL9, RPS6, RRBP1, RTN2, RUNX1T1, SALL2, SAMD9L, SAP130, SARAF, SBDS, SCEL, SCG3, SCML2, SCN4A, SCTR, SCYL3, SDHC, SDSL, SEC13, SEMG2, SENP7, SETD5, SEZ6L2, SH3GLB2, SH3PXD2A, SHANK3, SHTN1, SIAH3, SIK3, SIM2, SIPA1L3, SKOR1, SLA2, SLC15A4, SLC16A4, SLC17A7, SLC24A5, SLC25A10, SLC25A24, SLC25A51, SLC26A8, SLC27A2, SLC2A13, SLC30A2, SLC35B4, SLC35D3, SLC3A1, SLC44A1, SLC6A19, SLC6A2, SLC9A3, SLCO1A2, SLCO2A1, SLFN12L, SMC3, SMC4, SMURF1, SNAP29, SNRPA1, SNX6, SNX8, SOCS7, SOX10, SPDYE5, SPINK5, SRGAP3, STAB2, STARD3, STAT1, STK11, STK36, STRN, STUM, SUGP2, SULF1, SUMO1, SVEP1, SYBU, SYDE1, SYNE1, SYNE2, SYP, SYT17, SZT2, TAPBP, TAS2R3, TBC1D16, TBC1D2, TBC1D24, TBC1D32, TBCE, TCP1, TDRD10, TECTB, TEK, TENM1, TENM2, TEP1, TESC, TEX13C, TEX14, TGFB1, TGIF1, TGM1, THOC1, THOC2, TIA1, TKTL1, TMC1, TMC3, TMEM170B, TMEM220, TMEM63A, TMEM9, TMPRSS13, TMSB4X, TNNI1, TNS1, TNXB, TOM1, TOP1, TOPBP1, TPBG, TPD52, TPO, TPX2, TRAK1, TRHDE, TRIM2, TRIM55, TRPC3, TRPC4AP, TSC1, TSPO2, TTC23, TTC38, TTLL7, TTN, TUB, TUBB8, TUFM, TULP2, UBE3D, UBQLN1, UHRF1, ULK4, UNC13D, UNC45B, UNC5A, UNC5C, UNC79, UNK, UPF1, UQCC1, USH2A, USP13, USP30, USP5, UTP14A, VAMP1, VPS13C, VPS39, VSTM1, VWA3B, VWA5B2, VWC2, WASF1, WASF3, WDR36, WDR72, WDR93, XKRX, XRN1, YIF1A, YLPM1, YPEL3, YY1, ZDHHC11, ZFR2, ZGRF1, ZMYND8, ZNF208, ZNF267, ZNF385D, ZNF41, ZNF43, ZNF587, ZNF671, ZNF681, ZNF706, ZNF708, ZNF721, ZNF740, ZNF816, ZNF829, ZNF831, ZSCAN20
